Paper: PMC12012147
Source: Rummagene, which extracts columns of genes from supplementary tables. Genes are given as human symbols even where the study used another organism, and not in the table's order.

Column: 41598_2025_97856_MOESM1_ESM.pdf-4-KMT2E
Genes (8): ATXN7, DCP1A, PRDM10, ROCK1, RREB1, SETX, TGOLN2, VPS36

Column: 41598_2025_97856_MOESM1_ESM.pdf-4-ANKHD_1
Genes (8): BDP1, BTBD7, MAU2, NSD1, PKN2, SMG1, SRRM1, TRRAP

Column: 41598_2025_97856_MOESM1_ESM.pdf-4-SP1
Genes (6): CDK13, DDX46, ELF1, GAPVD1, KMT2D, NHLRC2

Column: 41598_2025_97856_MOESM1_ESM.pdf-4-BAZ2A
Genes (9): ATRX, GTF2I, HIPK3, INO80D, PIAS1, SETD2, SMCR8, SREK1, STX17

Column: 41598_2025_97856_MOESM1_ESM.pdf-4-GCC2
Genes (8): ARID4A, ASXL2, BIRC6, CELF1, CNOT6L, GNL3L, NR2C2, TENT2

Column: 41598_2025_97856_MOESM1_ESM.pdf-4-MAVS
Genes (6): ALPK1, CREBBP, RSBN1L, XRN1, ZNF142, ZZEF1

Column: 41598_2025_97856_MOESM1_ESM.pdf-4-NFAT5
Genes (8): EP300, FNBP4, LCOR, MAML1, NCOR1, RBM33, SLC30A7, TNRC18

Column: 41598_2025_97856_MOESM1_ESM.pdf-4-ZNF800
Genes (5): ABHD18, ERAP1, MIER1, OTUD4, RBL2

Column: 41598_2025_97856_MOESM1_ESM.pdf-4-NUMB
Genes (7): CASP8, KMT2A, RBM41, SRCAP, STAT6, UBN2, ZNF236

Column: 41598_2025_97856_MOESM1_ESM.pdf-4-MAP3K2
Genes (6): CREBRF, LARP1, PRPF38B, PUM1, SETD1B, TRIM14
